Gene lists read by software from the paper's tables and supplementary files (Rummagene). Names were converted to human gene symbols, whatever the organism studied; row order is not kept.

Genes (20): ARID1A B2M BCL3 BCL6 CIITA CSF2RB DUSP2 GNA13 ITPKB JUNB MAP3K14 NFKBIA NFKBIE PTPN1 REL SGK1 SOCS1 STAT6 TNFAIP3 XPO1
Column: 41375_2021_Article_1204.nxml--Gene
Caption: provide a more in-depth picture of the landscape of genetic lesions in HRS cells [3**1**]  Genetic lesions in HRS and LP cellsHRS cellsNFKBIANFKBIETNFAIP3RELMAP3K14BCL3JAK2aSOCS1STAT6PTPN1CSF2RBITPKBGNA13B2MMHC2TAPD-L1, PD-L2aXPO1ARID1AJMJD2CaLP cellsBCL6SGK1JUNBDUSP2

Paper: PMC8024192
